Paper: PMC8564544
Gene lists read by software from the paper's tables and supplementary files (Rummagene). Names were converted to human gene symbols, whatever the organism studied; row order is not kept.

Column: 41467_2021_26697_MOESM4_ESM.xlsx-Fig_4-Unnamed_7
Genes (32): CTNNB1, JAG1, PDGFB, MEF2C, PECAM1, SOX17, HEY1, TEAD4, FLT1, NOTCH1, TGFB1, VEGFA, KDR, FOXC1, NR2F2, PROX1, ETV2, TEAD2, SOX7, YAP1, DLL1, RBPJ, CCN1, DLL4, SOX18, ERG, FOXC2, NRP1, CCN2, HES1, TEAD1, TEAD3
